Paper: PMC4012723
Gene lists read by software from the paper's tables and supplementary files (Rummagene). Names were converted to human gene symbols, whatever the organism studied; row order is not kept.

Column: oncotarget-05-1326-s001.pdf-5-C3
Caption: replication origins: MCM4, c-Myc (Myc2), Lamin B2 (B48) and GM-CSF (B17 & B23) (Supplementary **Fig. 1A1**)
Genes (7): MCM4 FANCL MCM2 MCM3 MCM6 MCM7 MCM5
